Paper: PMC8274036
Source: Rummagene, which extracts columns of genes from supplementary tables. Genes are given as human symbols even where the study used another organism, and not in the table's order.

Column: 12935_2021_Article_2077.nxml--Genes; 12935_2021_2077_MOESM1_ESM.docx-1-Table_S2_The_raw_quantity_of_differentially_expressed_proteins_in_GC_samples
Caption: EBVaGC was conducted with the above 7 pairs of GC cases. A total of **1**  The differentially expressed proteins between EBV-positive and negative GCGBP5C5AR1THRAP3P3H3MDKALOX5APBPIHLA-DRB1PPLISLRAPOL2HCKAKAP2ITGA11ITGB2COQ6DENND1CRAB31CYBAFCGR3ACYBBKEAP1KALRNGBP1DPYDTOR1BCNN2TCIRG1TAP1SRRM2CD40FUT8SCAF1TLR3GRNNSA2CLASP1CPOXATP6AP1CARHSP1LPCAT2GALNT2COMMD10ATP6V1DLRRC40PREX1GBP2PEBP1UBR5TXN2ADD1EPB41L1IDI1EML2ATP1B1EIF4A2MRI1CST3ABHD14BARFIP2ATPAF2PSMG4ECSITRNMTCD46SUPV3L1DTD1FAM213AC11orf54BCKDHBGFPT1EPB41L2RAB6D/RAB6CDAG1HEBP2QDPRUBE4BNAXEGLRX5PPOXCHRAC1MPSTCOQ3F13A1SGCDNFU1TXLNGNRMACAA2TXNL4AF11RH2AFY2SPRYD4RIDAMLYCDACY1CDC5LACSS2DARS22-MarCA1BRK1CAVIN2SELENBP1COQ8AHBG1PFN2ARHGEF10GRIP2SH3BGRL2TMEM63ACRATHBE1IGKV2-24VWA5AMAOBDEPTORLTBP4THADAACSS1ASS1EPHB3ADH1BHMGCS1SLC12A2PTGR1PHGDHLRRC1FAF1OPLAHCKMT1ACEP250BCAMEPHB2MFAP4AKR7A3TMEM168
Genes (134): CKMT1A, CYBA, DPYD, ABHD14B, MDK, PTGR1, BRK1, MAOB, RIDA, ATP6V1D, ISLR, CEP250, HEBP2, IDI1, SCAF1, LRRC1, COMMD10, TOR1B, ARHGEF10, TLR3, ECSIT, FCGR3A, CNN2, SELENBP1, DEPTOR, GRIP2, CARHSP1, BCKDHB, PEBP1, TXNL4A, UBE4B, GBP5, KALRN, C5AR1, DTD1, HLA-DRB1, OPLAH, EIF4A2, PPL, CPOX, EML2, CLASP1, THRAP3, ACY1, CD46, NAXE, ALOX5AP, ATPAF2, TMEM168, THADA, TCIRG1, EPB41L2, CD40, ARFIP2, TXN2, SPRYD4, MLYCD, PRXL2A, GLRX5, MRI1, DENND1C, PALM2AKAP2, RAB31, ACSS2, F11R, GFPT1, FUT8, NSA2, TXLNG, PREX1, AKR7A3, UBR5, ITGB2, DAG1, MACROH2A2, GRN, MPST, PPOX, LRRC40, GBP2, RNMT, TAP1, ADD1, FAF1, BKGD, P3H3, APOL2, BPI, COQ8A, F13A1, DARS2, ADH1B, SUPV3L1, SRRM2, GBP1, CHRAC1, CRAT, PHGDH, CDC5L, ACAA2, SH3BGRL2, HBE1, ATP1B1, COQ6, LPCAT2, SGCD, HCK, ASS1, CYBB, CAVIN2, ACSS1, HBG1, CST3, QDPR, EPHB2, LTBP4, COQ3, ITGA11, CA1, NFU1, PFN2, ATP6AP1, PSMG4, SLC12A2, EPHB3, KEAP1, TMEM63A, NRM, VWA5A, MFAP4, BCAM, EPB41L1, HMGCS1, GALNT2

Column: 12935_2021_2077_MOESM1_ESM.docx-2-Table_S3_The_overlapping_differential_genes_between_DIA-MS_and_GEO_datasets
Caption: the nucleus of EBV-infected cells could be strongly stained after disposal following kit instructions [**1**]  Additional file 1: Figure S1. The EBER-ISH staining of 7 EBV-positive GC cases (A1-A7). Positive signals are brown-stained
Genes (25): ITGB2, PREX1, HCK, ACAA2, CD40, GBP5, FUT8, BCAM, ACY1, HMGCS1, TAP1, ALOX5AP, MLYCD, GBP1, APOL2, FCGR3A, NRM, HLA-DRB1, GBP2, DPYD, PFN2, CYBB, ASS1, DARS2, PHGDH
